Source: Rummagene, which extracts columns of genes from supplementary tables. Genes are given as human symbols even where the study used another organism, and not in the table's order.

Genes (5): GAPDH GCG GJD2 INS YWHAZ
Column: DataSheet_1.docx-0-Gene

Paper: PMC11176477
